Paper: PMC9149656
Gene lists read by software from the paper's tables and supplementary files (Rummagene). Names were converted to human gene symbols, whatever the organism studied; row order is not kept.

Column: Table_2.xlsx-Assays-Target
Caption: genes via the TaqMan Delta Gene Expression assay in the BioMark HD platform ( **Supplementary Table 2**)  Target and primer details for single-cell qPCR of murine TAMs  Click here for additional data file
Genes (56): AGER AMOT ARG1 ARHGEF6 ATG5 B3GNT3 BECN1 C5AR2 CD274 CD36 CH25H CLEC5A CX3CR1 CXCL1 CXCL12 DCN DMD DPYSL2 EPAS1 ERBB4 GFRA2 GPR15 IRF5 KDM6B LIPA MAP1LC3A MAP1LC3B MBNL3 MET MRC1 MTOR NFKB1 OLR1 PDCD1LG2 PDGFB PLXNA1 PLXNA2 PLXNB2 PLXND1 PPARD PRG4 PRKACA RAC2 RUBCN SEMA3E SEMA3F SEMA4A SEMA4B SEMA5A SLC2A1 SQSTM1 TEK THBS1 TRIM29 WNT4 WNT5A

Column: Table_1.xlsx-Markers-Unnamed_0
Caption: combinations of mAbs followed by labeling with amine-reactive viability dye (LiveDead, Molecular Probes) ( **Supplementary Table 1**)  Antibody panels used for spectral flow cytometry of mouse and human myeloid cells  Click here for additional data file
Genes (30): BST2 CCR2 CD14 CD163 CD19 CD24 CD27 CD274 CD38 CD4 CD68 CD86 CD8A CEACAM8 CSF1R CX3CR1 ENTPD1 FCGR1A FUT4 IL7R IRF5 ITGAE MET MRC1 NRP1 NT5E PTPRC TEK TMEM119 VSIR
